Paper: PMC5906547
Source: Rummagene, which extracts columns of genes from supplementary tables. Genes are given as human symbols even where the study used another organism, and not in the table's order.

Column: 41598_2018_Article_24616.nxml--Target
Caption: software (GraphPad Software) was used for statistical analyses. Primer sequences are depicted in Table **1**  Primer sequencesGAPDHS100BTLR4LCN2TNF-αA20CK18CK14Klf4Oct4c-MycSox2
Genes (7): TLR4, LCN2, KRT14, S100B, MYC, TNFAIP3, GAPDH
